Paper: PMC4227552
Source: Rummagene, which extracts columns of genes from supplementary tables. Genes are given as human symbols even where the study used another organism, and not in the table's order.

Column: pr500418w_si_010.xlsx-Protein_Correlation_Matrix-Unnamed_1
Caption: pr500418w_si_010.xlsx
Genes (370): BUB3, GDI2, SRSF1, PSMB4, UQCRH, ARPC1A, ARF4, PABPC1, TALDO1, CADM1, HNRNPA3, ALDH7A1, TNPO1, EPRS1, PDHA1, SERBP1, SET, RPS16, EIF3B, NCAM1, ORM1, CNP, YWHAQ, HADHB, ATP6V1A, DYNLL1, ALDH1L1, ATP1B1, H2AZ2, CAP1, PTBP1, PRKDC, ACOT7, TF, CORO1A, ELOB, HDGF, KPNB1, ACAT1, MX1, TMED9, PKM, PNP, GET3, APOA4, HSPB1, MYH9, RPS4X, PCBP1, QDPR, YWHAH, HNRNPM, MACROH2A1, RPS19, NID2, CD47, PA2G4, SERPINH1, RPL10, APOH, RPS12, GDI1, GOT2, HNRNPU, F2, RPLP2, OGDH, DDX1, NUMA1, A2M, HSPG2, TXNDC12, EEF1B2, EPHX1, PARP1, TMX1, BGN, AHSG, NUDC, NID1, RAD23B, BDH2, CFH, RUVBL1, PHB1, PPP3CA, CNN3, PAFAH1B3, LAMC1, PGM2, RAN, FLOT1, UGP2, GAP43, YWHAZ, IGLL5, P4HB, COX5A, CLU, SNAP25, ACTR2, PSMB3, RPL4, LAP3, TMED10, ATP6V1B2, HNRNPR, INA, RPL11, AGRN, SNCA, KIF5B, HNRNPH2, GSPT1, AGL, RPS25, RANBP1, TTR, AP2M1, CS, APOD, ENO2, C1QBP, FUS, ANKFY1, VDAC2, PRDX2, EEF2, HNRNPUL1, PTGES3, XRCC6, MAPK1, SOD1, GLUD1, LMNA, LDHB, APOA1, EEF1G, ALB, YARS1, SNRPF, SORD, RPL15, SUCLA2, SLC4A4, LAMB2, RPL3, PDCD5, SLC1A4, VCL, IDH3A, OXCT1, HSP90AA1, FGG, TRAP1, RAC1, TBCA, SFXN1, CTSB, GPM6A, GC, HNRNPA1, DDAH1, UQCRC1, GLS, ITIH2, PSMB2, PFKP, RPL7, SRP9, ST13, SNU13, SERPINA1, PSMC3, DYNC1I2, BSG, NME1, HNRNPC, ADD1, PLIN3, RTN4, NEFL, SLC1A2, ACTN1, HSP90AB1, AFM, SUB1, APOA2, LMNB1, XRCC5, STXBP1, EIF4B, GNB1, SLC25A4, BAX, TOMM70, A1BG, HNRNPK, ATP6V0A1, RTRAF, RPL22, PSME1, FBL, PPIB, YBX1, SIRPA, STX1B, ALDH2, TBCB, CSE1L, ANK2, NONO, KCTD12, HSPA5, ATP6V1E1, RBM8A, RPL28, NNT, BOLA2, GNG2, PEA15, CBX5, TARDBP, ATP5F1C, DHX9, DPYSL2, MYL6, SERPINC1, PSMA1, CCT4, TPT1, SYNCRIP, DDX17, KTN1, SERPINA3, FABP7, PAK2, PRNP, SPTAN1, SRSF2, PCBP2, EIF4H, HSPA9, PSME2, OTUB1, ACTN4, PFKM, ACO2, PTMA, H1-0, ARCN1, MYEF2, PEBP1, NUTF2, TUBA4A, APRT, H4C1, CAPZB, S100A11, PDCD6, NME2, DDX39B, RBMX, HNRNPAB, HSPD1, ILF3, LAMA4, SNRPD3, G3BP1, VAPB, PRDX1, ERH, HK1, ANP32A, ATP1A3, NPM1, RPL8, CADM2, CCT3, PSMA6, GGCT, CALD1, PRKCSH, TXNDC5, NES, PLP1, RPS28, HNRNPA2B1, LASP1, FGB, ALYREF, RAB3A, RPL18A, CTNND2, MDH1, RUVBL2, PRPF19, GOT1, PDIA6, TPPP, PDHB, CCT8, BASP1, MYDGF, SAMHD1, FGA, PPP1CB, RPS10, PCMT1, CLIC1, LUC7L2, CSRP1, PGK1, CLTC, RPS6, CKB, VTN, NDUFV1, KNG1, GSTM3, GNAO1, CAPZA2, ESD, NEFM, YWHAG, RTCB, MBP, DDX5, PLG, COL18A1, ADH5, SYN1, SPTBN1, SFPQ, MSN, SAE1, MTHFD1, LARS1, RPL9, CP, RPS3A, HNRNPH1, MAP1A, RALY, SH3GL2, HNRNPD, TAGLN2, SYP, C3, RPLP0, PARK7, PYGL, CANX, SUMO2, RPSA, AK3, CLTA, MT-CO2, HP1BP3, CAND1, FKBP4, PFKL, KHSRP, RPS13, HNRNPL, TMPO, MAP2, ATP5F1B, TPP1, RPL5

Column: pr500418w_si_007.xlsx-Overlap-Protein_1; pr500418w_si_007.xlsx-Phosphotyrosine-Unnamed_3
Caption: pr500418w_si_007.xlsx
Genes (201): TUBB, RPL3, PDIA4, SYP, ZYX, INPPL1, WASL, CANX, DENND2A, G6PD, PIKFYVE, ENO1, PALS1, FYB1, CYSTM1, NF1, PECAM1, PHB1, PRKCD, ERH, ARHGAP5, CADM1, SRSF9, NDUFB7, ALDH7A1, STXBP3, SPTBN1, SLC1A2, CTNND2, PUDP, MAPK9, SPTAN1, EGFR, ITSN2, ISOC1, CD84, HSPE1, THY1, ELMO2, PLCD3, GLG1, UTRN, FLNA, MCMBP, ACKR3, ADCY2, NDUFB11, AKAP19, RIDA, MAPK3, TJP2, SLC17A6, BRK1, SERINC5, CKB, LASP1, GAREM1, DENND2B, VCL, NNMT, PPP1R18, TTYH2, TRIP6, FRS2, IFIT3, DLG2, ACTA1, ARHGAP39, ARHGAP35, TAGLN2, STAT3, MAP2, PITPNA, IMPDH2, RIT1, NSFL1C, ARVCF, CRMP1, ALDOA, PTPRD, EDNRB, LANCL2, NES, GFAP, PFKP, PPP2CA, ARHGAP12, VAV1, PIN4, HDLBP, SEPTIN7, RAN, MAPK1, STX4, CCDC88A, TBCB, ITGB4, ATP6V1A, MAP1B, PLCG1, BCAR1, KCTD12, IQSEC2, WWC1, DLG1, CAV1, PDLIM5, SPRED1, ANXA2, DBNL, PPP1R14B, ARHGAP42, PXN, PPP1R12A, NAXD, ZC3HAV1, CDK1, GDI2, DBI, PCDHGA1, ATP1A2, PGAM1, CALD1, FNBP1L, NAMPT, MPZL1, PTK2, LAIR1, NALCN, OPA1, CGNL1, ATP6V0D1, ADD2, CLTC, MBP, SPRY1, SPRY4, SLC7A11, VIM, GART, PTPRA, ADD1, SIRPA, CASKIN2, DBN1, PTTG1IP, IAH1, INPP5D, ANXA5, HEPACAM, KPNA4, FHL1, ACTB, SEPTIN9, SND1, DYRK2, SLC6A8, HSPA8, LAMTOR1, CD59, CTNND1, DLG3, HBB, SYNM, ATP6V0A1, DDR1, IDH1, CSRP1, FAM171A1, PSMD10, SLC35F1, GADD45GIP1, ZDHHC8, SSBP1, GMDS, PIK3R2, PTPRZ1, MAP1A, CRIP2, PCDH19, PYGB, HSP90AA1, ATP1A1, ANXA1, ARPP19, AKAP12, TKT, ESYT1, IRS2, TUBA1A, DPYSL2, GSDME, VPS50, PIK3R1, ANKRD39, PKM, PDAP1, AQP4, YES1, PRKCA, PACS1

Column: pr500418w_si_008.xlsx-Protein_SUMMARY-Unnamed_5
Caption: pr500418w_si_008.xlsx
Genes (1824): ENAH, SAE1, HACL2, VAT1, HARS1, ZC3HAV1, PGAM1, DEK, SLC4A1, USP14, COX6B1, SH3BGRL3, MAPT, MAPK1, HEXA, TMED9, PDXP, SNRPN, FKBP3, SNX2, ABCF2, BANF1, HADHA, SYN2, HMGB2, CYC1, H1-0, SERPINH1, SYNGR3, PIN1, AZU1, STRAP, NOVA1, SOD1, C4B, RAB6A, C1QBP, MTPN, BASP1, PCBP1, MVP, GGCT, CAPG, GANAB, ABLIM1, PTN, STOM, APOO, RANGAP1, DCTN1, PSME2, UCHL1, H2AC6, NDUFV1, FLNA, CANX, KBTBD11, SET, RPL17, HNMT, CTSD, SKP1, UQCRQ, SRP9, HSPA8, HMOX2, PLP1, MOGS, ALDH2, DECR1, ISG15, SYN1, LSM3, SAA4, ARL3, PGM2L1, CNP, RPL29, ATP5ME, ACTN4, PRDX4, EPRS1, NDUFS7, RBBP4, RPL11, TAPBP, SQOR, SUCLA2, RAD23B, EPDR1, ADH5, NUP93, PSPH, CHD4, TSC22D1, CP, TUBA8, STK39, NUDC, UBQLN1, STX7, SHMT2, DDAH2, GPM6A, GNAI3, TAP1, KNG1, EFHD2, HLA-DRA, NDUFV2, HSPB8, ERGIC1, U2AF1, SIRPA, PACSIN2, ACP1, FUBP1, HSD17B4, PSMB9, CLTA, RPS27A, CIRBP, ADK, GET3, TIMM44, FAHD2B, FABP5, CDK5, CZIB, HSPA2, S100A13, PSMD3, DDAH1, SUMO2, UBE2D3, PSMC4, SNRPA, SF1, HDHD5, SERPINB1, ETHE1, FIS1, CSRP1, HNRNPH3, STIP1, DNAJB11, HBG1, KARS1, GNAO1, TIMP1, TIAL1, TECR, TOMM70, ITIH1, PRKAR1A, ALDH1A1, SNRPD2, AGL, SAR1A, AIFM1, CDH13, TCEAL3, NDRG2, PRELP, VIM, PURA, CTNND2, CNPY2, AP3D1, VGF, SRI, BCAM, HSD17B12, COPS6, PIP4K2A, ALYREF, HEBP1, CASP3, NIPSNAP3A, PCMT1, ACOT13, TPT1, PARP1, SPARCL1, SRP68, GSTM2, SNTA1, ACO1, HRG, RCN2, RPL34, CHCHD2, ATP6V0D1, ACAT2, NCKAP1, UBE2V2, PON2, PPP1CC, VWA1, SNX5, RAB10, APMAP, TXN, HNRNPUL2, SIRT2, BCAT1, SAR1B, CFH, GPI, FYN, RPL12, PDIA4, CTTN, AKT1, COPB1, A1BG, ADGRG1, SNX6, TOR1AIP1, SCRN1, CAND1, H2BC21, S100A6, RPS11, TMOD1, CISD1, ATP5F1D, HIBADH, SNRPD3, SMC3, EIF2S1, USP9X, TSN, FKBP2, FBL, ABHD14B, SSR4, CNDP2, C1QC, CDC5L, RPS2, LYZ, APOC2, HCFC1, TCP1, RPL15, SLC1A2, EIF2S3, GAPDH, EFEMP1, CHL1, VARS1, PLTP, FBN1, PSMA4, CD74, BCLAF1, PHB2, TUBG1, SERPINA3, ACTR1A, ACAA1, RAB3A, APOH, TPM3, BGN, ATL3, NUTF2, NUCKS1, UBE2L3, UBE2N, DYNC1I2, HNRNPM, DDX19A, CCAR2, DNAJB2, GRN, F3, MBP, FKBP5, EEF1G, ALDH6A1, ATP5PD, RPS27L, TRIM2, STXBP1, FH, DDX6, KIF5B, FHL1, IRGQ, CAMP, NAPB, HSPA9, DLAT, PSMD2, LAMA2, PRKCSH, RAB21, RPA3, SRSF2, COPS4, HDGFL3, ATP1B1, ACIN1, SEPTIN6, FTO, CYB5B, SRM, DYNC1LI2, CKB, AGRN, SNX1, MAP2, CCDC124, ARHGAP1, GRB2, ANXA5, PDLIM3, RPL24, MCM4, PRXL2A, PSMD13, TPM4, CYRIB, CAP1, RAB35, NHERF1, RPS8, C4BPA, C9, NAXE, DEFA1, SLC25A1, NCAM2, FN1, PSMA3, AIMP2, PPP2CB, AMPD2, VPS26A, HLA-A, BLVRA, CD163, SPTA1, RNASE3, PSMA2, AP2B1, CNN3, SLC14A1, BZW1, ABAT, RPL3, CAPNS1, SELENBP1, SFXN1, DDX21, CD9, NARS1, CCT3, COPB2, PGK1, S100A10, AHCYL1, RAB5B, OLA1, VBP1, ITIH2, PTPN11, ALAD, RIDA, TUBA1A, UBQLN2, F12, BRK1, XRCC6, NUP62, COPE, EXOC5, DDOST, DBN1, TWF2, SH3GL1, RPS5, AK3, OXCT1, PSMC5, CRYZ, G3BP1, HACD3, APEX1, GPS1, EIF3C, NAMPT, VDAC1, HNRNPL, APP, IDH3B, CS, SNAP91, YBX1, ETFA, ATP1A1, ATP5MG, SRSF9, PC, SCP2, RNPEP, AKR1B1, MDH2, STMN1, ENDOD1, PXDN, TJP1, CD81, TAGLN2, NSF, EPB41L1, DYNLT1, LDHA, DHRS7, PPP3CA, PNN, PPIB, RPL5, ITIH4, QKI, IQGAP1, MIF, CTNNA2, GBP1, TPI1, FERMT2, GAP43, FMNL2, DNM1L, AKR1C3, ERH, CHDH, PFKL, LDHB, CMBL, SPTBN2, ALDOA, ATP6V1E1, BSG, NDUFB4, CAST, SAP18, ALDH4A1, PTBP1, SFXN3, SF3A3, SSB, MTCH2, HCLS1, PRKDC, KPNB1, FN3K, RAD23A, DCN, NCALD, SGTA, PMPCB, HEXB, ADPRS, SMARCC2, LGALS1, HMGN1, CHMP5, RRBP1, TMT1B, APOL2, TMEM205, HSP90B1, AQP4, THRAP3, APOA4, REEP5, COX6C, PAFAH1B1, NAA38, CPNE1, SPARC, MYH10, PLS3, ECHDC1, DNAJA2, NEFH, ARL6IP5, FABP7, ERP44, STAT1, ECI1, COL1A1, PPP2CA, LGALS3, AIP, EPB41, GORASP2, TPP2, SAA1, PFN2, ITGB2, IDH1, DNM2, MAOB, CAPZA1, MAP1A, NAP1L4, THY1, COL1A2, PEPD, ATP2B1, PLCD1, IVD, RPS15A, FLOT1, MCM3, RAB2A, CDV3, COPA, AFG3L2, AMPH, PSMC3, HSPG2, ATP5PO, RPSA, ITGAV, PRNP, CCT7, LRPAP1, CCT8, NNT, HDGF, SNRNP70, EIF2AK2, DPYSL3, SLC3A2, PAK1, OXSR1, RAC1, HPRT1, MAT2A, SH3GLB1, NDUFS1, IGFBP7, PDLIM1, RALA, RPS7, DCPS, PCYOX1, NDUFB7, EGFR, BAG3, CDKN2C, NME1, PYGL, S100A1, PPIA, TSC22D4, DBNL, CLIP2, DPP6, CALB2, PBXIP1, FABP3, SLC2A1, HNRNPD, PRMT1, CCT6A, SF3B1, GNAS, KTN1, RPS18, MAP1S, SEPTIN5, PDIA6, LZIC, SEPTIN9, DTNA, NDUFB6, LAMP1, RPL35A, SNU13, PIP4K2B, PHGDH, ERP29, MT2A, CDC37, GART, SUPT16H, PKM, EEF1A1, AP2A1, SORD, GPRC5B, PPIF, PDHA1, FARP1, TALDO1, CAMK2D, SLC1A4, STOML2, SLC25A11, TKT, LMNB1, SYNM, PSMD6, DSTN, ANK2, BPNT1, ACOT7, PAK2, NUDCD2, COL28A1, GSK3A, BBOX1, CDH2, LANCL1, TUFM, TBCD, COA3, MAP4, KCNN3, MARCKS, HAGH, COL4A2, STX1A, NSUN2, AFM, ATP5F1A, CAPN5, RUFY3, LLGL1, ERLIN2, EEF1D, HMGB3, ALB, HBD, TCEA1, BDH2, TGM2, PYGB, LAMC1, CLU, DCLK1, GNB1, GLIPR2, CRK, TRIM28, ZNF428, CYFIP2, PFDN2, SH3BGRL, VTN, YARS1, LANCL2, EIF2S2, RAN, CADM4, GLG1, FARSB, CAMK2A, NAPA, COL6A3, AZGP1, RPLP2, KRAS, SRRT, LAMP2, MAPRE2, CRKL, SEC31A, GLRX, VWF, GNPDA1, PSMC2, TUBB2B, COL12A1, C4A, AP1B1, RCN1, MCM2, ERLIN1, ALDH9A1, CHI3L1, GALK1, CYFIP1, PCNA, NDRG1, RPA1, HSPA4, GLRX3, PA2G4, CAPRIN1, PDIA3, TAGLN, CNTNAP1, GOT2, SRSF3, TOLLIP, PGLS, AMBP, GNG10, CAP2, PDCD6IP, BAX, ACADM, EIF1, PPP1R7, RNPS1, NFIX, HADH, FIP1L1, EEF2, SRSF6, COXFA4, CLIC4, NDUFS8, M6PR, BCKDHA, DYNC1H1, PITPNA, SPP1, NEBL, RCC2, TRA2B, NUCLEOLIN, CFL1, CTNNB1, AK4, ACAA2, TP53BP1, RPE, ATP5F1B, CRMP1, GNAI2, HDLBP, HNRNPU, MYL6, NCDN, EIF6, HUWE1, TXNRD1, GLUL, LMNA, RPN2, H4C1, MT-CO2, GLO1, SLC25A12, UBTF, CST3, ATXN10, CA1, NIT2, CALU, COL6A1, RHOB, RBM4B, CALD1, CHCHD3, CCT2, NEFL, ACBD7, CORO2B, SOD2, PSMD12, AP2A2, CAPN1, GDI2, TTR, PHPT1, ABCE1, TGFBI, RALY, ENSA, FCGBP, AARS1, SEPTIN8, PEA15, IDH3G, OGDH, UBE2I, CADM1, LAMA4, FAM3C, LMAN2, ADSS2, ATP5F1C, TBCA, TUBB6, SLC1A3, ALDH5A1, PRPF8, PDYN, CLTB, HBA1, F2, DLST, PSMB8, H2AZ2, UQCRC2, RARS1, SDHA, RBMX, HNRNPA3, IARS1, PRDX1, CMAS, ATP1B2, STAT3, PHKG1, RPS20, PDCD5, TWF1, FSCN1, SNX3, PSMF1, NRCAM, CTSG, GAD2, ANXA6, AKR1A1, COX4I1, RPS3, ITGB4, MACROH2A1, AHSA1, HSPB6, IPO9, ALDH7A1, MTAP, IGLL5, SCAMP2, SF3A1, TFRC, ATP6V1G2, CSE1L, S100A9, CKMT1A, NPM1, NCAM1, RIC8A, NOP58, CALM1, PRPS1, GATD3, LIMS1, ELAVL1, CA2, VAPB, UBA2, SSRP1, MTHFD1, MRPL12, GNG5, KIF2A, SNAP29, PDHB, ENO1, LAMB1, LUM, CMPK1, SAFB2, CDKN2A, FHIT, ARPC2, GLUD1, CSRP2, GSS, RPS14, NME2, RBP1, RPL30, RACK1, ILK, SNRPF, RAB1A, TMOD2, PPP2R1A, VSNL1, FN3KRP, ST13, GSTM1, ATP6V1B2, CASK, NEFM, SCG2, ATP6V1D, FLNC, UBXN1, PSD3, CAMK2G, PSMA7, TXNDC17, SLC17A7, MYO5A, EIF3F, ATP6V1H, LIMCH1, WDR77, ELOB, PRAF2, RPS16, UROD, GMPS, TMSB4X, FKBP4, ILF3, ATP2B4, TLN2, MSI2, PSMB6, ANXA7, ARPC3, RHEB, EIF3H, RPL9, LMNB2, RPL6, SNCG, EIF3E, PDXK, SRP14, UBA3, APOC1, GRHPR, MPO, ALDOC, SFPQ, SF3B2, HP1BP3, CCT5, BLVRB, TIMM13, DBI, IMPA1, FASN, RPL28, CLTC, RPL27A, PLPP3, S100A16, CALR, MPI, NUMA1, ERAP1, CORO1C, DDT, CARHSP1, PRPF19, RPS21, LAMTOR3, CSDE1, PRPF6, PACSIN1, TPD52L2, CD14, COMT, AHNAK, TNR, GIT1, SDHB, ETFDH, CAPN2, CNOT12, TAF15, HSDL2, GGH, CRYM, ALDH3A2, TUBB3, SRSF10, PSMD1, COX5A, ELOC, PSMC6, GTF2I, HNRNPH2, LRRC59, A2M, RAP1GDS1, RPS29, SPAG9, FAH, BCAP31, NDUFB10, G3BP2, CDC42EP4, NAE1, STX1B, IAH1, RPL22, NACA, EML2, PRKAR2B, IMMT, CBX1, EEF1B2, HDHD2, MPST, ITIH3, DKK3, PCSK1N, ECHS1, FUS, ALDH1A3, AHCY, ADD1, NNMT, CD59, PLCB1, SSR1, RAP1B, TYMP, RAB5C, PSAP, ECI2, UBE2M, PARK7, ATP5IF1, ICAM5, GBE1, EIF3G, CORO1A, EZR, HARS2, SCFD1, PTMA, LY6H, PSMD8, NAP1L1, MCM5, ACTR2, NT5E, MAP2K2, LARS1, EEF1A2, DNAJA1, VPS16, CYB5R1, DPP7, PDAP1, ARHGEF7, PLIN3, SOX2, DUT, HNRNPA0, HGS, ANXA4, FBXO2, ADD3, GPHN, EWSR1, CRYL1, PICALM, ORM2, PTGES3, ACYP2, PSMA1, SPTAN1, DPYSL2, NDUFS2, GNG7, RAB14, ARCN1, DPYSL4, MT3, LRPPRC, RPL13A, SNCB, GSPT1, PEF1, B2M, MX1, HSPB1, NPTN, TUBB, SUMF2, SLC12A2, BOLA2, FDPS, VPS29, C1QB, SORBS1, SLC25A3, MCAM, RTN3, GLOD4, CADM3, H2BC12L, DPYSL5, RMDN1, LTF, ARF1, APOE, GYG1, DDX17, RPL18A, SUCLG1, AASS, NID2, RPS10, PCBP2, GNG4, EPS15L1, RAB18, H3-3A, BCAN, PSMD11, HMGB1, ACOT2, PSMB4, CDC42, LYPLA1, SFXN5, SNAP25, BCL2L13, DFFA, TOP2B, PREP, H1-5, PUF60, GSTM3, MARCKSL1, THOP1, SAMHD1, MYDGF, ANP32A, CAD, GDAP1, TMX1, ARPC1A, TSLIG3B, TMED2, SERPINF2, MAOA, DNPEP, PTMS, SH3GLB2, COL18A1, PAICS, BPGM, F13A1, S100A4, EIF4G1, CCT4, PPP1CB, CBX3, NCAN, GCSH, EMILIN2, DNAJC8, ACADVL, TXNDC12, NTM, RNH1, LONP1, PPA1, CLIC1, CKAP4, RPLP0, STX12, FGF1, PLXNB1, HSP90AB1, RPL31, DYNLL2, HNRNPH1, PSMB2, TMT1A, GLRX5, AKAP12, ATIC, GGT5, HNRNPAB, GSR, COPS8, PYCR3, LRRC47, ECH1, MT1X, RPA2, DTYMK, WASF2, FGB, UBA1, AK2, KCTD12, SLC4A4, PTPRZ1, ATP5PF, MACF1, FBLN1, PSPC1, KHSRP, CBX5, HNRNPC, PRDX3, XPO1, NMT1, RTRAF, USP5, RTCB, CPNE3, ATP5MF, ZYX, UCHL3, HNRNPUL1, SYP, AP1G1, RPL7, ESYT1, DNPH1, NPEPPS, ADD2, IFI16, PTX3, GPX4, GPM6B, FKBP10, HADHB, HMGN2, OGT, PGRMC1, EIF4B, HP, ARHGEF2, GFAP, C5, SEPTIN3, GSTK1, TXNL1, GOLIM4, IDH3A, RAB5A, UQCRH, DYNLRB1, SRSF7, GNAZ, SERPINA1, INA, FKBP1A, RAB7A, LAP3, MCCC1, NAPG, RPL18, VAT1L, RPL10, H2BC14, SEPTIN7, GNA13, COL4A1, SF3B3, TPM1, PSME1, GDI1, COX7C, HSPA4L, NDUFS3, APOA1, DEFA3, ANK1, P4HB, LAMA5, SCCPDH, HBG2, RAB11B, NPTXR, PSAT1, PML, IFI30, IPO7, RPS17, NSFL1C, SUCLG2, SNRPA1, SAFB, ETFB, TMEM43, NUDT21, MOG, AHCYL2, NDUFA12, ASNS, BUB3, DCTN2, FLNB, ATXN2L, PGM3, XPNPEP1, C7, ITGA2, NHLRC2, OCIAD1, PSMA6, DLD, RAB31, SEC24C, HEPACAM, PSMB10, CTPS1, LSAMP, PPT1, PHYHIPL, ITGAM, COL6A2, GC, DDX19B, ITGB1, KPNA4, PPP2R2A, PAFAH1B3, CPLX2, GNL1, NDUFB8, PCCA, ACSL3, HBB, YWHAQ, ZMPSTE24, LCLAT1, MATR3, ANP32B, PGD, KPNA6, CRIP2, FXYD6, PGM1, DDB1, NFASC, CBS, SYT1, EIF3A, HNRNPA2B1, TRIP6, HINT2, GNA11, TARS1, NEGR1, H2AX, RBP4, TMEM33, RPL19, NUCB1, LRP1, NASP, RO60, VPS4B, STXBP3, BIN1, AP2M1, HNRNPK, KIF3A, NEDD8, NDUFA5, TPR, ATP6V1C1, SYNCRIP, RPL7A, RPS6KB1, TOMM22, PITHD1, PADI2, MCM6, PFKM, PPP3CB, NANS, UBE2K, PSMB1, DCXR, VDAC3, CD47, CRYGS, CUTA, PPA2, EIF4H, ENOPH1, CAT, PRPSAP2, ACLY, FGG, LSM2, CTNNA1, VAPA, ATP6V0A1, PSMD7, MTDH, SNRNP200, PFDN6, HSPA1A, GLS, EPB41L2, ATP6V1G1, PLPBP, RPS4X, NOP56, CTNND1, MAPRE3, PPP5C, GSTT2B, RPN1, SCAMP1, RTN1, PSMC1, HINT1, SRC, SMS, ACP2, PSMD9, WARS1, CYBB, ANXA2, APOC3, AGT, UBAP2L, PRKAR2A, SDCBP, PSMD10, AK1, CRABP1, NPC2, NDUFB1, SBDS, ACO2, RPS26, GSTO1, CSNK2A1, S100A11, HNRNPR, UQCRFS1, HSPA12A, H1-10, CARS1, GSN, LMAN1, RTN4, EIF3I, YWHAG, ISOC2, CNN2, SARNP, DNM1, DAZAP1, AP2S1, ENO2, HNRNPDL, ITGB8, MAP6, ADAR, GNG12, LIN7C, GMFB, NDUFA9, RBM14, RBM8A, SNRPE, SMARCC1, UQCRC1, ELAVL2, TMPO, ARPC1B, ALCAM, PSIP1, ELANE, SNRPB, XRCC5, UQCRB, VDAC2, SPTBN1, HLA-DRB1, SYNGR1, NUP155, YWHAZ, SEC22B, SACM1L, PAFAH1B2, FARSA, DDX3X, DCLK2, LCP1, SLC44A2, PEBP1, OPCML, SERBP1, SEC23A, SLC25A4, EEA1, SEC23B, PRKCA, TFG, ACTA2, PSMB3, PPME1, SEC13, ANKFY1, NIPSNAP1, PMVK, GSTP1, CAPZA2, PSMB7, ANXA1, ARF4, THYN1, CTSZ, MSN, RPS6, CELF2, SUB1, H2AC18, ATL1, TSPO, CDS2, AQP1, ASAH1, EIF3J, ARHGDIA, PTGDS, PRCP, APOA2, IPO5, EPB41L3, RUVBL2, RHOG, USO1, RELCH, MT1F, TIMM8A, ATP13A1, VCAN, GCLC, IDH2, SH3GL2, MAPRE1, PRMT5, RPL36A, ATP2A2, YWHAH, FUBP3, MDH1, CTBP1, ARL8B, DHX15, TMED10, RANBP1, RPS25, GNAQ, GNB4, OCIAD2, COTL1, CSPG4, UGGT1, CBR3, APOD, GAA, SNCA, ATP5PB, HSP90AA1, ASPH, ABHD10, AGPAT5, RPS19, ACTR3, VPS35, CPVL, RPS9, HLA-B, PGAM2, SERPINB6, YWHAE, ACTN1, CDK4, PLG, TSFM, DDX1, OPA1, ANXA11, ESD, RPL14, BST2, CFL2, HSPA5, SLC25A5, MAP2K1, PABPC1, CAVIN1, AEBP1, SSBP1, RPL10A, ATP1A3, SEPTIN11, PRDX6, LASP1, EPHX1, QDPR, TAGLN3, HSPH1, COX5B, PPIL1, RBM39, EIF5, SCARB2, ASRGL1, GATM, RPL23A, CACYBP, PSMA5, APEH, PLEC, TARDBP, CKAP5, PRKACB, ORM1, CAPZB, UPF1, YWHAB, EMC1, RPS12, CFB, RPL4, COPS2, HSPE1, FLOT2, JPT1, SERPINC1, TJP2, TIMM9, PNP, HSPD1, CNTN1, TPPP, TNC, PPM1G, CLASP2, PIPOX, EIF4G2, RPL23, HOPX, SLC12A5, STX4, HNRNPF, ABCD3, APRT, SRSF1, ILF2, COX7A2, PDCD6, MCM7, APOB, HDAC2, NIPSNAP2, UBE2V1, AHSG, DNAJB1, IFIT3, CD38, HRAS, CTSB, SV2A, PHB1, UGP2, SLC25A22, RBM4, STUB1, ARPC5, SND1, SLC2A3, LUC7L2, CYCS, GNG2, NAGK, HIBCH, TNPO1, PFKP, HK1, ATP6V1F, GAMT, MCCC2, NONO, TPP1, MYL12A, SCD5, PMPCA, MAT2B, PTGFRN, POSTN, CD99, COPS5, LTA4H, SAMM50, GPX1, GSTM4, PCOLCE, OTUB1, RPS3A, CD63, RUVBL1, H3C1, NIF3L1, FEN1, SEC14L2, CADM2, GDA, SOD3, TCEAL5, RDX, TRAP1, ATAD3B, IGSF8, RAP2B, LYPLA2, CBR1, ME2, ANP32E, DYNC1LI1, MYH9, INF2, C3, SERPINE2, CNBP, CPT2, GPC1, HYOU1, SYNJ1, FAF2, SCIN, LETM1, DYNLL1, BKGD, SPTB, GJA1, S100B, RPH3A, EHD1, HSD17B10, TLN1, EIF5A, MAP1B, PLOD3, TF, KLC1, U2AF2, GOT1, NDUFS5, RAD21, DARS1, VCL, RHOA, WDR1, ATAD3A, DHX9, PGM2, LGALS3BP, HPCAL1, RPL8, PFN1, EIF1AX, PCP4, RPL13, MAPK3, GTPBP1, ATP6V1A, EIF4A1, DDX5, ICAM1, GNB2, ARPC4, CYB5R3, TBCB, NUDT5, ARF5, HPCA, CD44, HAPLN1, H2BC18, LAMB2, HPX, PTPA, BLMH, API5, ARHGDIB, RPS13, PLXNB2, RPS28, MLC1, TUBA4A, GPD2, PRDX5, PALM, RPLP1, TXNDC5, IMPDH2, LHPP, PITPNB, POR, SERPING1, ACOT9, ARF3, USP7, PRDX2, CSNK2B, FGA, G6PD, ACAT1, NES, VCP, MYEF2, TOP1, DCTPP1, ATP8A1, COPS3, CRYAB, AKR7A2, EIF3B, H2BC26, DDX39B, NID1, ATP1A2, ALDH1L1, NDUFA13, HNRNPA1
